Source: Rummagene, which extracts columns of genes from supplementary tables. Genes are given as human symbols even where the study used another organism, and not in the table's order.

Genes (22): ADM, CCL20, CCN2, DEFB103A, DKK1, FILIP1L, HSPA2, IL1A, IL20, IL36G, INA, KPRP, NR1D1, PPP1R3C, PTGS2, RAET1L, RNASE7, RND1, SERPINB2, SERPINB9, STX11, TNFAIP6
Column: 41598_2020_Article_74211.nxml--Unnamed_10
Caption: Elsewhere**1**  Results of our previous and present comprehensive gene expression analysisIL1AKPRPIL36GPPP1R3CADMINARAET1LDEFB103APTGS2SERPINB9RNASE7CTGFDKK1HSPA2SERPINB2TNFAIP6UCA1NR1D1CCL20SNORD114-3STX11IL20RND1THUMPD3-AS1FILIP1L

Paper: PMC7560850
